Paper: PMC9970876
Source: Rummagene, which extracts columns of genes from supplementary tables. Genes are given as human symbols even where the study used another organism, and not in the table's order.

Column: 42255_2022_731_MOESM3_ESM.xlsx-Index-Supplementary_Tables_-_Characterisation_of_the_genetic_discordance_between_BMI_and_T2D_a_phenome-wide_comparative_analysis
Caption: An analysis flowchart is presented in Extended Data Fig. **1**  Supplementary Tables 1–18
Genes (13): IL24, RECK, CADM1, ST13, MMP11, ST7, KLF6, DENND2B, ST14, CD82, ST18, CRYBG1, SDCBP

Column: 42255_2022_731_MOESM3_ESM.xlsx-ST1-NEAREST_GENE; 42255_2022_731_MOESM3_ESM.xlsx-ST14-NEAREST_GENE
Caption: An analysis flowchart is presented in Extended Data Fig. **1**  Supplementary Tables 1–18
Genes (60): RELN, KLF14, SCYL1, IGF2BP1, TOMM40, NFAT5, MARK3, ZC3H4, TFAP2B, MSRA, HMGB1, BCL2, CDKAL1, SLC9B1, LINGO2, PRAG1, ITGB6, PPARG, CPEB3, SLC22A3, PCDH17, ONECUT1, ZNF101, XKR6, SEC16B, JADE2, JAZF1, GNPDA2, MACF1, MC4R, NRXN3, GRP, PURG, GLP2R, KCNJ11, ACVR2A, COBLL1, BPTF, SMARCAD1, GCKR, AKAP6, TMEM18, TCF7L2, VEGFA, HMG20A, HSD17B12, CELF1, ARAP1, ADCY5, TH, ARL15, EML2, EP300, FANCL, TAOK2, RALY, ATP2A1, FTO, POC5, SLC2A2

Column: 42255_2022_731_MOESM3_ESM.xlsx-ST9-GENE_NAME
Caption: An analysis flowchart is presented in Extended Data Fig. **1**  Supplementary Tables 1–18
Genes (16): SLC38A11, NCR3LG1, SLC2A2, SLC22A3, EIF5A2, COBLL1, FBXO46, MAU2, GRB14, LYPLAL1, HOXB4, KCNJ11, NUCB2, HOXB2, COPG2, JAZF1

Column: 42255_2022_731_MOESM3_ESM.xlsx-ST16-LOCI_HUANG_ET_AL
Caption: An analysis flowchart is presented in Extended Data Fig. **1**  Supplementary Tables 1–18
Genes (14): TCF7L2, VEGFA, JAZF1, ARAP1, ARL15, SLC22A3, AKAP6, GCKR, ADCY5, NCR3LG1, PPARG, TOMM40, KLF14, BCL2

Column: 42255_2022_731_MOESM3_ESM.xlsx-ST16-NEAREST_GENE
Caption: An analysis flowchart is presented in Extended Data Fig. **1**  Supplementary Tables 1–18
Genes (16): ARAP1, JAZF1, GCKR, KLF14, SLC22A3, TCF7L2, AKAP6, VEGFA, PPARG, ARL15, KCNJ11, ADCY5, COBLL1, BCL2, MSRA, TOMM40
